Gene lists read by software from the paper's tables and supplementary files (Rummagene). Names were converted to human gene symbols, whatever the organism studied; row order is not kept.

Genes (11): CCL22, CD163, CD200R1, CD80, FCGR1A, HGF, IL10, IL6, MMP1, MMP9, UBC
Column: mmc2.docx-0-Unnamed_0

Paper: PMC9659319
